Source: Rummagene, which extracts columns of genes from supplementary tables. Genes are given as human symbols even where the study used another organism, and not in the table's order.

Genes (221): AADAC, ABHD15, ABHD6, ACACB, ACADL, ACAT1, ACVR1C, ADAMTSL3, ADGRD1, ADH1A, ADHFE1, ADI1, ADIPOR2, ADK, ADRB2, AGBL2, AGL, AJUBA, AK3, AKTIP, ALAS1, ALDH2, ALDH5A1, ALDH6A1, ALS2, ANKRD46, ANO5, AOX1, APOH, AQP11, ARFGAP3, ARHGEF26, ASL, ATG2B, ATP7B, ATRN, AUH, BCKDHB, BKGD, C1D, C3, C3orf80, C4BPA, C5, C6, CA2, CAMK2N1, CCT6B, CDC37L1, CDO1, CEBPA, CENPV, CERS2, CFL2, CHSY3, CLRN3, CLU, COQ10A, CPB2, CPS1, CRYZ, CTBS, CYB5A, CYP2C8, CYP2J2, DCPH1, DCXR, DDC, DENND4A, DHCR24, DIRAS3, DNAH5, DNAJB9, DTX4, EBPL, ECHDC3, ECHS1, ECI2, EMP2, ENPP1, EPB41L5, ERRFI1, ETFRF1, EXPH5, F10, FAAH2, FAM184A, FDX1, FGGY, FMO3, FMO5, FOXA1, FRK, FRY, FXYD1, FZD5, GAS2, GCHFR, GFM1, GFPT1, GLCE, GOLT1A, GPAM, GPN3, GPR146, GPT2, GRHPR, GRTP1, GSTA1, GSTZ1, HADH, HHEX, HLF, HMGCL, HMGCR, HOGA1, HOOK1, HPGD, HSD17B6, HYAL1, IL17RB, IMPA2, IRF6, ISOC1, IYD, KBTBD6, KBTBD7, KLB, KLF15, KLHDC2, LACTB2, LCAT, LNX1, LNX2, LRIF1, MAOA, MAP2K1, MAP7, MCC, MGST1, MID1IP1, MMACHC, MME, MMRN1, MOCS2, MTHFD1, MTM1, MXI1, MYOM2, NDUFV2, NR3C2, NRTN, OCLN, PAPSS2, PCGF6, PCOLCE2, PCYOX1, PDSS2, PEMT, PEX3, PGM1, PHYH, PID1, PLS1, PLS3, PPP1R3C, PTPN3, PTPRF, PZP, QDPR, RARRES2, RBMXL1, RIDA, RMND5A, RNASE4, RNF128, RPRD1B, RTP3, SAMD5, SCP2, SEC63, SELENOI, SHROOM2, SLAIN1, SLC19A3, SLC1A1, SLC22A3, SLC25A18, SLC25A43, SLC27A2, SLC6A12, SLCO4C1, SLITRK3, SOCS6, SPPL2A, SSTR1, ST6GAL1, STRADB, SYBU, SYT17, TCEA3, THNSL1, TIGD2, TLCD4, TMED6, TMEM14A, TMEM176B, TMEM192, TMEM220, TMEM41B, TMEM45A, TMEM64, TMOD1, TOM1L1, TPD52L1, TSPAN6, TTPA, UGP2, WASF3, ZFAND1, ZNF385B
Column: Table1.DOCX-0-ID
Caption: Click here for additional data file

Genes (184): ACTB, ADA, ADA2, ADAP2, AIM2, ANGPTL4, ANLN, ARHGAP9, ARL4C, ASPHD2, ASPM, ATG16L2, BACE2, BGN, BLM, BUB1B, C12orf75, C16orf54, C1orf54, C5AR1, CCL19, CCN4, CCR5, CD27, CD86, CDC20, CENPF, CENPW, CEP55, CKS2, CLEC11A, COL10A1, COL16A1, COL1A1, COL3A1, COL4A1, COL5A1, COL5A2, COL6A3, COMP, CPNE5, CR1, CRACR2B, CSF2RB, CTSA, CTSC, CTSE, CXCL14, CXorf65, DBN1, DDB2, DEFA4, DENND1C, DOK2, DOK3, DUSP4, DYSF, E2F3, EBI3, EID3, EIF3G, EMILIN1, EVI2A, FANCI, FAP, FBLN2, FCRL5, FGD2, FHL2, FJX1, FOLR2, FOXQ1, FYB1, GBP5, GCNT3, GINS1, GNA15, GPX7, GPX8, GZMH, HAVCR2, HELLS, HES4, HLA-C, HLA-G, HMMR, HMOX1, IFI27L2, IL21R, IL2RA, IL32, IRAG2, ISLR, ITGA2, ITGAM, KCNAB2, KCNJ10, KIF11, KIF23, KIF4A, KRT7, KRT8, LAX1, LDOC1, LILRA3, LPXN, LSM7, LY96, METRNL, MICB, MMP1, MS4A6E, MXRA8, NCAPG, NCK2, NICOL1, NINJ1, NPL, NR1H3, NUF2, NUSAP1, NXN, OLFML2B, ORC6, P2RY13, PAPLN, PBK, PFN1, PHF19, PIM2, PLEKHO1, PLTP, PNMA8A, PRDM1, PRF1, PRR11, PTTG1, RAB38, RASGRP1, RCC2, RCN3, RHOH, RNASEH2A, RPL12, RPS6KA1, RRM2, RSPO3, SECTM1, SELENOM, SFN, SIGLEC1, SIGLEC9, SINHCAF, SIRPB2, SLAMF8, SLC37A2, SLC45A4, SPATS2, SPC25, SPDYE2, SPP1, SRPX2, TACC3, TBC1D10C, TCF19, TCIRG1, THBS1, THBS2, THY1, TIMD4, TMC8, TMEM106C, TMEM200A, TNFSF13B, TPX2, TRNP1, UBE2C, UBE2S, UBE2T, UHRF1, VASP, VCAN, WIPF1, ZAP70
Column: Table1.DOCX-0-ID_1
Caption: Click here for additional data file

Paper: PMC9997844
